Paper: PMC10704911
Source: Rummagene, which extracts columns of genes from supplementary tables. Genes are given as human symbols even where the study used another organism, and not in the table's order.

Column: Table_2.docx-0-Gene
Caption: Click here for additional data file
Genes (13): BRSK2, AHRR, TBCD, GAREM1, NXPH4, SLC27A1, TMEM168, KLRC4-KLRK1, REPIN1, FRMD4A, AHSP, DISC1, SH2D1B

Column: Table_8.docx-0-Gene
Caption: Click here for additional data file
Genes (20): LDHC, CDK17, TACR3, SMAD3, ANKRD27, PWP1, TMEM151B, PIP4K2C, PDCD1LG2, TBCD, PBXIP1, CHRND, PHGR1, HOXA5, OR4K17, KLRC4-KLRK1, OR5B12, SH2D1B, MTHFS, SLFN12

Column: Table_7.docx-0-Gene
Caption: Click here for additional data file
Genes (43): CHRND, MRPS34, MRPL28, LDHC, CPLX2, TMEM151B, TBCD, GPM6A, TACR3, PALD1, PBXIP1, FAM234B, MTHFS, SMAD3, PF4, PIP4K2C, SLFN12, AHSP, PWP1, MGST1, RAI1, KLRC4-KLRK1, CUX2, REPIN1, PHGR1, SCG5, AFAP1L2, KRTAP12-3, OR4K17, SLC7A2, SH2D1B, HOXA5, KIAA0319, OR5B12, CACNB2, BBX, TESPA1, HBA2, GPRIN2, EIF4G3, ANKRD27, CDK17, PDCD1LG2
